Paper: PMC5670244 (part 13 of 24)
Source: Rummagene, which extracts columns of genes from supplementary tables. Genes are given as human symbols even where the study used another organism, and not in the table's order.

Column: 41598_2017_15221_MOESM6_ESM.xlsx-GlattOut-Unnamed_103
Caption: The constructed network contained 21**5**  Supplementary Table 5
Genes (662): RAD23B SPEN PARP1 GRB2 STAT5A H2BC12 WWP1 NCF4 RSL1D1 GCA DRG2 RABGGTB PAM RAB11FIP1 CSF2RA PLEKHO2 PXN GSS SVIP TMEM186 DCP2 ORC5 WDTC1 RPS16 TIMM44 OPA1 PITPNM2 YIPF1 RUSC2 TSPYL1 PAFAH1B2 RIT1 TRPC4AP RPS3 RBP7 RNF5 PKN2 F11R NR3C1 RPS29 RGS14 ZNF512 FES MAP2K4 KRAS HNRNPK GFM1 ZBTB4 UBXN2B SEC14L1 PTCD3 RHOG PRRC2A UBE2W RPL23A PTEN LANCL1 ZNF449 USP24 HPSE PIK3CB PAICS H3C4 MRPS27 SUMF1 SURF2 FANCC PPTC7 CNOT12 CAMK2G VARS1 CCDC91 TMEM25 SMCHD1 MAPK1 SLC25A44 TAOK2 CARD8 ZNF181 YIPF6 SSRP1 TRAT1 TMED7 RBM17 EEFSEC THOC2 RALGAPA2 DYRK1A TGFB1 CSF2RB USP36 KIAA0232 MRPL19 TMF1 WDR89 RFX7 SNRPD3 LYST USP9X SPAG16 GNB2 RFNG SLC12A2 GPR183 DLAT TMUB1 TMEM102 CHIC2 USP14 PSME3 RPL27A RWDD1 USP45 SUV39H1 NIF3L1 VAMP3 ZNF75A RASSF3 PTPRJ LTBP2 IFRD2 PRKAR1A RAD23A IBTK KBTBD2 TMEM33 PPP3CC UBA1 IST1 FNIP1 LMNB1 SBDS PRMT9 PROK2 SPOPL C9orf78 UBA2 GMPR2 LRFN3 STX3 HNRNPR LIPN SLC20A2 RGS2 FCGR2A ST8SIA4 RBMS2 SMYD3 KCNE3 SACS EXOSC2 PGBD4 EIF4E3 PPM1A INTS9 GAPVD1 NECAP1 HSD17B11 FKBP3 HSPA9 MSL1 ZNF451 GNL2 HCLS1 GALNT7 SAMM50 ZNF343 ENOPH1 PCID2 NEU1 PPP3CA USP37 RAB3D LONP1 SEH1L TMEM127 HPS4 RABL3 MREG MBP GBE1 TNRC6A PTPN2 GLMN UBE2H RHOH MAPK14 GNAI2 ST6GALNAC3 PURB GOPC NBEA SCMH1 PRMT1 LEO1 SORL1 MAPK9 SF3A3 RASGRP1 ZBTB7B SMG5 STAU1 PLEKHB2 SSU72 SPIN4 SLCO3A1 SPEF2 PNRC1 POT1 HNRNPA1 TMEM120A TSPAN5 PPP1R3B EXOSC10 CLASP2 GSK3A RPL9 OBSCN USP19 PDS5A STXBP2 TFE3 DDX47 WRNIP1 PPP1R13B PAIP2 MTR SP1 ZNF426 MXD1 RMND1 ZBTB5 HNRNPA1L2 IFITM2 ELL NDUFC2 GRINA SIPA1L2 GIT2 RPL13A MAML3 EIPR1 YIF1B STN1 SEMA4D COPS4 DCTN4 PHF21A STYX CR1 LYN KCMF1 ZNF800 CMTR2 ZNF138 SHOC2 RBM19 YIPF3 EPS15L1 FUNDC2 NOP2 NCF2 STAT3 SAP30L SELPLG COX10 PELI1 PIK3CG IP6K1 MASP2 NIN TANK RPL7 MYO1F RAB1A RNF144B DIP2B PPP2R1B NUMB PYGL VAMP4 ZBTB24 DDX18 RORA ZNF589 IL18RAP THNSL1 KLHDC4 ZMYM3 RPS6KA5 SCLT1 TNFRSF10C CLYBL DBF4 MAPKAPK5 RPS14 USHBP1 RPL31 HIRIP3 IFNGR2 CKAP5 HNRNPA3 COIL SOS2 RTTN IKBKG PNO1 OSBPL2 DPY19L4 ITM2A ZNF91 ZNF649 SLC9A1 NOP56 TPD52L2 GMIP SQOR FAM131A FAM53C RAB31 SPI1 DGCR2 LPGAT1 PRKAB2 RPL19 TBC1D10B DENND11 LPAR2 DET1 H3-3B ZNF696 PSMG2 ZNF345 RPS3A WWP2 PIP4P2 FANCF SP3 IKZF4 LDHB ZC3H8 MKS1 SUPT4H1 OTUD1 STRN4 STX17 CD58 LAMP2 MOB3A TMEM18 TANC2 RPS19 CFP RPL26 MINDY1 KMT2C PITPNA PELI2 MBTPS1 ZNF546 PPP4R1 CYB5B RPS27A LBH MGRN1 NEMP2 MNDA MBOAT7 TADA2A KIAA0513 TBKBP1 RASA3 MLLT10 KPNB1 PFKFB4 WDR46 SUSD6 DDX50 RP2 FOSL2 PINK1 PACSIN2 FRAT1 SULF2 ZNF682 DHX35 FBRS CMTM6 MARK2 TM9SF2 DCAF16 ZNF639 RAB7A POLR3D DNAJB6 RAC1 UBE2R2 SFXN1 LRRCC1 RPL23 DPF2 YTHDC1 GPN1 TNFRSF9 SEMA4C ZNF106 TDRKH COPS7B SCP2 RINT1 ITK DEXI WBP2 MLKL SH2B1 PDCD11 MAP1LC3B2 MARS2 MRPL51 SRP72 DOLPP1 IL6R CHD1L DOK3 ICE2 LIPT1 RPS4Y1 TSR1 PCF11 RPS10 TMEM203 SETDB2 DOP1A PPP1R15A FGD3 RASGRP4 ST13 TBC1D1 RPS7 NUP98 P4HTM NDUFAF4 NINJ1 LHFPL2 RNF111 CTPS2 RTN3 CREB5 ZBTB9 ITPRIP TOM1 CCDC66 TXNDC16 STAT6 GLIPR2 UBAP1 USP32 GBA1 AREL1 UBE2B PTBP3 POLR2M NSMCE4A MRFAP1 MAP3K4 DHTKD1 PSMC3 PPIA ZNF213 LIMA1 NECTIN1 MRPL42 SKAP1 TREM1 RNF103 ZNF594 TMEM38B NKRF FASTKD3 RNASE6 SELL TCEAL1 XPNPEP3 PLEKHM3 TALDO1 PHOSPHO1 ZNF84 TRIM8 MATR3 RAB21 CD53 FAM76A FLI1 PRMT6 ZWILCH RC3H1 FUT7 GLT1D1 MAP4K4 RPS12 SRSF8 TTLL1 POLR2H GALT TDRD9 EXOSC8 SNX3 TNFSF13B TRIM25 RPS23 PREX1 SF3B6 TRPM7 STRADB TMEM59 RLF FTSJ1 TCF7 ZNF83 WDR12 ILKAP KCNA3 MAP3K3 RRM2B TOP2B KDM6B FCGRT TLR1 XPR1 RBMX PAPOLG SDCBP YKT6 OSTC PIGU PCMTD1 PTPN4 NUCKS1 TNFSF10 TRA2B UBN1 RAF1 KTN1 DVL3 ZNF227 NDEL1 RPS8 S1PR1 TNFRSF1A NAA25 FBXO21 TRIP4 TNNI2 DMAP1 PVRIG ITFG2 SNRPN IL17RA NDUFS7 TOMM70 H2AC18 TNKS2 SLC19A1 MAP2K3 UPF1 ITGB7 MRPS31 IMMT FMNL1 PSEN1 SLC16A3 CREBBP ZFYVE27 ULK1 RNF130 TLCD5 SIAH1 KLHL21 RAB8B FBXO25 TMTC3 MARK4 SESN2 RPL3 YWHAQ GAB1 STXBP3 PGLYRP1 SRGN TIMM21 MCCC1 RTN4 RXRA THUMPD3 TRIM68 GUF1 ZNF860 TRAF5 KIF13A KDM3B NT5C2 OPA3 GTPBP4 MMADHC SLC35A3 GFER N4BP1 CYB5R4 RAB11A PTPRE TLE2 TSC22D4 KPNA1 PLXNC1 NEK1 HMG20A NFKBIA VASP GREB1 NUP155 MAP1LC3A TGFBR3 TLR4 SCNM1 DENND5A TOMM7 MKRN1 ST6GALNAC2 YPEL5 PADI2 STAT5B UBE2N ZDHHC7 SEC62 PRKCD NOP10 METTL18 SWT1 WAS CIRSR UROD OBI1 UNC13D PEX2 KCTD21 PRKACB TIMM22 DCTD RAD50 SERPINB8 ZER1 CREBZF UIMC1 TRAPPC3 SNRPB2 WDFY3 RPL35 KCTD2 RNF19B RMND5A WDR20 ZNF146

Column: 41598_2017_15221_MOESM6_ESM.xlsx-GlattOut-Unnamed_105
Caption: The constructed network contained 21**5**  Supplementary Table 5
Genes (653): METTL17 SP3 RPL9 PAK2 TNRC6C ZBTB25 LTBP3 RAD51C CPEB4 WDTC1 MBD2 MAP3K12 FAM162A TEX10 DIS3L NOP58 SNRPD1 NUMB TMBIM6 PFDN6 IL1RN LRRC4 MIDN TTLL1 FKBP8 AREL1 GGA3 ZER1 GDI1 TMEM120A RRM2B KDM6A USP32 RPN1 NEDD9 TNFRSF25 NDUFAF4 HSPA6 RAB3D SLC25A26 DROSHA IL6R PPM1M PIGW TNPO1 KNTC1 WAS GSS PTBP3 MARK2 NUP98 TMEM115 UBA2 JAKMIP2 RELA ZNF638 VPS4B KCTD2 IKBKG IPO9 RNF44 RXRA CHMP1B LRP10 FNBP4 RABGEF1 TSEN15 SIPA1L2 MME DHX34 RAB2A SKIL ZNF623 SLC39A10 NPEPPS PCMTD1 ME2 PPA2 NIPAL3 PEX10 PTAFR RBM19 UROS SSB DPY19L4 TLR4 RPS4X UNC13D TRAK2 LIAS PRMT7 MYEF2 RPS6KA1 GMIP GSAP FTSJ1 TRIM25 TRMT11 VAPA PHTF2 CDA RIC3 RECK GNPNAT1 COQ10A KIAA0232 TSEN54 DYSF PTP4A3 VAMP3 TADA1 MDH1 TAF1B MAPK1 RASGRP4 SF3B2 MCTP2 ZDBF2 POGLUT3 RFC3 HNRNPA3 SRXN1 GRK6 YY1AP1 ADGRL1 RASA3 OXSR1 RFC1 MARF1 KCMF1 TLR1 DDX24 EXOSC10 WDR1 SETD1A NDEL1 ZFP62 FAM53C G6PD TM9SF2 PRKACB CRK IPO7 STAU1 SLC2A9 PDIK1L PAPOLA RPSA SUMO1 NBR1 SPG21 SRA1 MYD88 TMEM204 ZNF420 POM121 CASC3 ZZZ3 ITPA WAC SHOC2 UBE2H SHPRH RHOG ZNF570 OSBPL2 SNX6 PARP1 JARID2 RLF UBR2 N4BP1 SOD1 PSMG2 GPBP1L1 PRUNE1 RABL3 H3-3B CXCR1 ZNF804A PMPCA ZNF141 SLC25A11 ZMAT5 STK40 ZNF586 DNAJC10 PRPSAP2 IMP3 TOM1 PAAF1 STAT3 DDX3X ZBTB9 POLR1C NKRF GTF2H3 MAPK13 NCF2 DCUN1D4 DDIT3 PPP1R15B PPM1B RBM23 MAPK14 EIF2B5 TRA2B HADH PUS1 FOXJ2 FFAR2 STAT5B STXBP2 LRRK1 ILF3 RANGAP1 CD58 TNK1 RNF145 MDM2 TG TFE3 ZNF394 DPH1 HEATR1 DHTKD1 LMLN MAU2 ZNF45 RNPEPL1 FCRL3 POLR1B DGCR2 TMEM43 TMEM181 ENOPH1 CYB5R4 HSPA1A CAMTA2 UPF3A NDUFS3 MMAA COX10 FCGRT RASSF3 YTHDF3 SP1 ZMYM4 WARS2 TOMM70 RICTOR MARS2 NR1H2 DDB2 FBRS DNAJC2 KMT2E TBC1D2 FYTTD1 SAMM50 TAF1D SPN TRIP4 GORAB SRRD MAP2K4 LAMTOR3 STX3 PHC2 TIMM21 RPL27A OSGIN2 XPO4 NOL11 ZNF644 PHAX HNRNPDL RPL36A RASSF5 MTCH1 OGFOD1 ORC5 ST6GALNAC3 MTMR3 HNRNPR TSHZ1 UBXN2B NFE2 TTC39C FCGR2A RALBP1 GLT1D1 RRP1B PHF3 CLIC1 ZFYVE16 PINX1 RENBP ST6GALNAC2 RPS18 TNRC18 THYN1 TRPM7 NCOA1 KCNA3 CKAP5 RAD21 RAB10 RWDD2B RPS19BP1 RPS6 ZNF599 STX11 LDHB LAMP2 PBX2 GCA ZNF22 PJA2 RCOR1 SPI1 HMOX2 PFKFB3 ZNF287 SLC71A1 CCT2 TALDO1 GTF2H5 FOXO3 TYW5 TMCO6 PREX1 THAP9 GEMIN4 MBOAT2 GPR160 RNF24 RABGGTB HSBP1 SPICE1 SAFB2 NIT2 PRKCD ZMYND11 PPP5C DOCK5 SIRPA TOE1 SIT1 PRPF39 NIPA1 IL17RA VGLL4 TET2 SMARCAD1 GIMAP6 SNN SNX13 UBA1 LTV1 INTS7 HACE1 RPLP0 PGAM2 RFX1 PRR13 HIC2 TOPORS TMEM127 TCIRG1 NTHL1 ETS1 TOMM7 COPS8 VAV1 ZFP36L1 CROT PILRA IER2 ZNF780B TLR5 WWP2 MEGF9 WDR89 ZNF33A PPRC1 RPL13A RTN3 RPUSD4 PPP4R2 PRKACA RAF1 RIC8B RPL31 FKTN RPS5 ZBTB7B TBC1D25 PIP4P2 PHF14 EXOSC2 GDAP2 ZC3H3 NEMP1 UBAP1 TIMM50 ZNF283 SMPD4 VASP WHAMM S100A9 USP13 SRSF6 PIP4K2B ICE1 CDC42SE1 SIRPB2 TRIOBP DCP1B ZDHHC18 SUCLA2 MAP1LC3A CSF3R SYNJ1 PIP4P1 RALGDS PURA SULT1A1 SLC12A6 GLIPR1 PLXDC2 XPO6 DNAJB6 USP54 HNRNPH1 TMEM140 MAP3K11 UBIAD1 PPM1G GIMAP1 WBP2 PSEN1 TXNDC16 SRGN NFAM1 PELI1 PIGU NOP56 TSC22D4 VCPIP1 MYO1F RAB7A RPA2 SLC25A32 KIAA0513 PDE12 S100Z PTPRA GBE1 SFXN5 LASP1 DCTN4 GFER RPS15 VRK1 QKI FAR1 NEK7 POLR1E SOCS2 RNF20 SERBP1 FURIN PTGS2 RPGRIP1 METAP2 LATS2 MIEF1 OPRL1 UBN1 TM2D2 ZNF383 LSG1 USP19 DCTD ZDHHC17 FPR1 HARS1 R3HDM4 TMX4 RHBDD1 ITPRIP DEDD2 FANCF OPA1 STARD5 PRKX PIGK PHKA2 SMG7 SLC16A3 ZC4H2 RPS16 IFFO2 TM9SF1 TMEM41A EXOC1 ZNF92 VPS26A TGFBI INTS6 TMEM25 MED13L MIS12 NUP54 CA4 CCDC91 STK35 RAD23A MRPS22 TBC1D30 STXBP3 PITRM1 KLF6 TNKS2 TOR1A ELF2 ZFAND3 MAPKAPK5 TRPM2 TARS3 TFEC UBXN8 NUP188 PHTF1 YTHDC1 MTMR2 TSEN34 PEBP1 RPL3 MACROH2A1 ZBTB5 IFNGR2 MXD3 RP2 RPUSD2 PAN2 CHMP2A MYL6 LYAR PLXNA3 KLF7 MOSPD2 RPP38 USP9Y FRMD8 GMPR2 STAT5A TOP2B TMEM59 ZNF451 MXD1 WIPF2 TUBB RBBP7 POP1 FBXO38 TMCC3 RPL7A SMYD5 GOLGA2 PHF19 E2F3 KLHL25 HSDL2 PPP1R15A MSI2 ZUP1 MAP3K2 MRRF SDF2 LBR RFX7 FUBP1 RPS29 DPH2 F5 RAD23B TMCO4 PPP1CA TUBGCP3 TMEM156 SASH3 MRPS25 DRAM1 RASSF2 NDUFS8 TXNL4B RABEP2 METTL5 TPD52L2 MSL1 GIT2 TCEA1 TSN EXOSC9 HSPA9 SIDT1 ITM2A PATZ1 SDAD1 DBNL FKBP9 UBE2N RPL32 GAB2 TDP1 ST6GAL1 MOB3A RPL21 GOSR2 TOP1 DPEP2 ZC3H8 PXN MARCKS FOXO4 ZRANB2 ZNF510 ZNF7 FBXL20 SETD2 KDM4B SEC14L1 YPEL5 RAB5B DYRK2 SDHD NUDCD3 MTRR GNB2 ELL UXT KIF13A RNF185 PNRC1 FMNL1 ZNF91 RPL36 SEC14L4 SPATA2L RPL24 RPS27

Column: 41598_2017_15221_MOESM6_ESM.xlsx-GlattOut-Unnamed_107
Caption: The constructed network contained 21**5**  Supplementary Table 5
Genes (657): HBP1 SLC6A6 RIT1 PRAM1 JMJD4 SLC35A2 ZNF568 IFT25 RERE ELP3 THOC1 CSTA RELT PELI2 RAB3D GPN1 QTRT1 SAP30L CDC23 ZNF318 DEF6 RNF126 RARA RPL34 NACC1 GNA13 RNF44 TRIM37 DENND11 IL6R SULT1B1 RPS18 ZNF607 ZNF512 FASTKD4 NUP98 THEM4 TMEM97 ELP4 POLR3A RPS6KA1 GSS SNX6 TTC1 USP28 STAM2 GLOD4 TP53RK N4BP1 SLC9A1 TARS1 IMPDH1 VAMP3 PLXNC1 GNPDA2 RSBN1L WDR46 NOP56 STX11 IGSF8 RPL30 NCF2 HEATR1 UBE2B TLR1 ZNF717 PCF11 PPIA INO80 PLAC8 UBR2 EXOC8 SEPHS1 PLEKHG2 STK25 PIGO TCERG1 FOXO4 RB1CC1 SH3BP5L NCOA1 TBCB TNFRSF10C CRTC2 KLHL21 TMIGD2 IKBKG SNX27 PRR3 POMGNT1 RARG POMP KDM6B ROCK1 DNM2 RIN3 MTR LBR POLR1F ABRAXAS1 DPF2 MCTP2 METRNL NADK2 TRIM21 DYRK1A HIRA CLASP2 NDEL1 UFM1 MTRR TLR6 SNRPN DNM1L OS9 TMED4 MBD2 VPS52 LYSMD3 ZNF839 IGF1R SLC25A37 GMFG RXRA SRCAP SLC38A1 TTLL4 DENND3 RPUSD3 TBC1D14 RAF1 PPP1R15B FBXO25 OAZ2 EGLN2 TAF5L SUV39H2 SH3YL1 FOXO3 SCAF11 KIAA1586 ZNF84 KDM4B CCT2 KMT2E SLC35F5 TPP2 PHC2 SMG7 TMEM127 PSENEN RANGAP1 RNMT RALGAPA2 SLC16A7 HAL DPAGT1 ZNF14 DDX39A HLA-DPB1 CPPED1 GNPNAT1 MAPKAPK5 RAD51C FCHO2 RBM23 ZNF420 RPS19 OTUD3 MRPS23 HCK KIAA0753 TTLL1 SECTM1 RASA3 CSTF2 ICAM3 RPL18A ZBTB6 USP35 FRAT1 TRAPPC10 SLAMF6 PTTG1IP ZNF426 MIER3 RAB7A UBXN2B ZBTB4 MBOAT7 EDEM3 FMNL1 DCTD PROK2 OPLAH METTL3 TXNDC17 DGCR2 SUPT4H1 FBXO21 KIF13A DNAJC2 RRM2B UXS1 ZNF70 SFT2D1 PBX4 MLKL MED31 RPL36A SLC15A3 JMY GMIP TSEN34 KDM1B MOB3A IL17RA MAF FGR ZBTB35 ZNF451 RNF111 TSPYL2 EXTL3 TAF12 ZNF416 PLXNA3 GOPC XPO6 OSBPL2 SH3BP2 DCTPP1 RBM47 PRKAR1A RHOU SPIN4 NAA16 SUCLA2 AREL1 SLC15A4 XPO4 TIMP2 TLE4 LRPPRC THAP12 SQSTM1 RYBP CNN2 MLF2 JAK3 TCIRG1 ZNF263 NOM1 EPS15L1 RALB LASP1 PARP3 SPRYD4 NHP2 TMEM71 PHLPP2 ZER1 GLT1D1 ETS2 RER1 SLC22A15 SSX2IP NFATC2IP RPL4 MYEF2 SEC24D HHEX DCP1B TBC1D10B RASSF2 ADGRG3 ZNF530 EDEM2 PWP1 TMEM109 H3C4 NKAP LAPTM4A TATDN1 SUPV3L1 SLC43A2 ZDHHC18 FGD3 GAB2 YWHAB ZWILCH ENTPD1 NFE2 PITPNA STX12 SAT2 UBA1 TUBB4B SLC30A1 UBE3A IFNGR2 USP24 RAB36 LLPH SETMAR RPS20 PGAM5 VAV3 WDR4 RORA TSSC4 GLB1 DDX3X FURIN ZNF746 ZMYM2 FAM162A SPG11 WBP4 KPNA1 IPMK SLC19A1 RBMS1 GIMAP6 TFE3 TMEM144 TRIM59 PHF20L1 SPI1 RFC4 PAAF1 NAT10 PRKCD RPS4Y1 WBP2 ZBTB34 SPAG9 SOD2 LTV1 RPS8 ZNF544 MLH1 RCOR3 NUMB RPS4X LMO4 FCGRT GLUL DPH3 TMEM45B NOC3L MFSD8 TOP2B RAB11FIP1 TP53I11 NUP153 RPS12 VRK3 TSR1 UBAP1 MIDN LPIN1 UST VPS13A QSOX1 MEGF9 ZNF217 MCCC1 LIG1 RFX1 SLC12A6 ZNF280B MTMR10 ZNF551 KIF22 DDX59 TNRC6C PAK1 DDHD1 F11R RP2 OSBPL11 PNPLA1 LAMP1 HNRNPDL WWP2 UFD1 RPL11 PYHIN1 KRI1 TULP4 SLC24A1 PIGM CHST15 TRIM25 EIF2B5 SYF2 HSPA9 SPIN3 MAPK9 ELK4 GAPVD1 MBNL3 CLOCK CSNK1D SEC14L4 MED13L GDAP2 RMND1 FLII TOP1 TOMM40 NEDD9 ZC4H2 NFIL3 PFKFB3 RPS10 PDCD11 RHOG CSF2RB HEATR6 MARK2 TRAF7 CDC42SE1 SHOC2 SLC38A6 GCC1 UXT TBC1D22B RBM33 PTBP3 ZMAT5 ZNF614 SACS GDI1 NMT2 MED10 RPS6KB2 COQ4 KCNE3 TGFA PHKG2 PIP4P2 SRXN1 ITGA5 ZNF593 TRAF6 MKNK1 TYW1 GNAI2 CHMP3 PLBD1 PTPRE ZNF234 LEO1 PMS2 TMEM18 UBE2W PIGU FPR1 DBT VMP1 GTPBP4 TMEM201 SIDT1 ZNFX1 TMEM107 TTC39B CMTM2 GPSM3 MSN CFAP58 TET3 YTHDF3 TAB2 ZMAT2 LILRA6 MYO1F ZDBF2 PPP1R10 PTEN SP3 SSBP3 ZNF563 RASSF5 SMARCD2 PGAP3 SRSF4 CAMK2G WARS2 TPD52L2 LMBRD1 MXD1 SCAP FKBP1A ORC5 NUP43 PDLIM7 ZNF253 RTTN PSMB2 GIMAP7 TAF9 CREB5 SAMM50 ZNF10 MTF1 DDX47 STK40 SSB RPL23 NFIC FOSL2 WIPF2 LRSAM1 USP13 SIGLEC9 HNRNPK TMEM161B METTL2A STK35 ZNF146 RAB11FIP3 STX3 MYL6 NOP14 VPS13C FLI1 SYT2 PXK SDCBP WNK1 STXBP2 UTP25 SLC12A9 ZBED11 UTP20 MXD4 RTN4IP1 SCAF1 STARD5 REXO2 ECI2 TRAF5 PIBF1 ITFG2 R3HDM4 ME2 TMPO TMUB1 MRPL40 PHOSPHO1 LRIG1 CAND1 VASP SUN1 PUS7L PINK1 ZNF124 NPEPPS XRN2 FCRL3 H3-3B PRPS2 NFAM1 PTCD3 SNRPD2 MBOAT2 PRKACB SLC71A1 POLD1 DHX34 TMEM25 NUDCD2 ZC3H15 PPP4R1 INTS8 TNFRSF9 GLIPR2 DROSHA CPT1C SCMH1 ULK1 KATNIP TOMM70 MPZL3 RNF130 ZCRB1 COPS8 PIK3R5 TG TCF25 TOP1MT VPS11 HCFC2 CTDSP2 NEDD1 FAM193A SERPINH1 PKIA ZFP90 SLC25A1 STAT5B GOSR2 GGA3 PRPF39 OTUD5 RRP8 IRAG1 PTAFR MAP3K5 GLMN JKAMP POLR1C ILKAP ZBTB5 RPL23A ZNHIT1 RPH3AL TMCO6 OSTF1 OGFOD1 ZNF22 TRIP6 PADI2 R3HDM1 RASSF3 FCGR2A TALDO1 PAK2 HACD4 RAB5B ZNF286A SVIL PGBD4 PRDM8 CDK5RAP1 RPL3 SNAP23 MBP CYP20A1 MAML1 WAS LMLN PPIE POLA1 HSPBAP1 PHIP KIAA0232 USP32 TNFRSF1A UBA2 ZSWIM6 GEMIN2 PES1 SDHB RPS27A

Column: 41598_2017_15221_MOESM6_ESM.xlsx-GlattOut-Unnamed_109
Caption: The constructed network contained 21**5**  Supplementary Table 5
Genes (629): ZNF22 ZBTB25 SOD1 DDX24 TIPE1 PARP3 RAB31 RABEP1 FOXO3 SLC39A14 PINK1 ZNF544 NPAT SLC12A6 PRKCD CWC25 PAN3 CMTR2 SLC2A3 SDCBP TRIM25 NCF1 POLL GTF3A SCMH1 LAX1 ZNF691 UBXN2B POLR2J HBP1 KIAA0825 YIPF3 RAB3D RAB5B RARS1 CSF3R TRIM32 PPP1R18 TRAPPC9 GORASP1 RAF1 ZNF592 ENTPD1 SAAL1 TCEA1 MAST3 KLHL21 PPA1 HINT3 TPD52L2 FRAT2 DDHD2 GIMAP6 SEC14L1 NTHL1 SLC25A32 PPP3CC RPS3 HCLS1 EIF4A2 ZFAND3 ZNF354A TMEM127 VNN1 TCP11L2 TMEM115 WDTC1 POLR1C ETAA1 ITPRIP WBP2 KLF12 SLC11A2 VCAN RPSA GMFG PTMA MAP3K4 PKN2 KIF1C RAP1A TLR8 SIKE1 TANK MTX3 NUMB DHX34 VAMP3 WLS NOL6 ZFAND6 RASA3 FFAR2 RUFY3 FKBP1A IFRD1 EPHB1 ZC3H13 GNL2 ZFYVE16 PILRA ZER1 XPO6 RPL6 ZNF426 PNRC2 ZNF583 YWHAZ SLC36A1 RALBP1 HGH1 ITCH UBLCP1 RBM22 ERAL1 ZNF845 TRIM33 MRPL43 DEDD2 GOPC NOP56 DEF8 CYP20A1 MBOAT7 STXBP2 USP46 SCAI IFT20 EXOSC10 ZDHHC18 GTF2H3 DNAJC24 OTUD1 TFE3 HSPA9 SLCO3A1 SPOPL MGAM ULK1 MEFV SEC31B RAB5C SLC7A11 RPUSD3 UBE2Q2 POLR3C GSK3B GBA1 SLC71A1 STAT3 MMAA DENND5A ICAM3 RTTN SHOC2 TLCD5 TOMM70 LUC7L3 PEF1 VPS4A KIF5B SERPINH1 PPP1R16B TRADD ST6GAL1 USP32 MRPL19 RTN4IP1 SLC37A2 SLC41A1 DEDD PHF3 TBC1D10B GPBP1L1 SLC9A6 TIMM21 PRMT6 PGM3 TTC31 MCM3 RTN4 USP10 NBEAL2 TGFA TNPO3 FLI1 ZNF225 GLS RAB1A SKA2 RALA NEK7 TBL1X TBC1D14 RUVBL2 RFFL DNTTIP1 MTA2 CHST11 RPS6 RNF130 ZNF644 LMLN TADA1 RXRA TMEM150B NR1D2 PURA H2AC18 FOXO4 DAZAP2 MNAT1 PHF14 MARF1 SYF2 NDEL1 NAA25 NAP1L2 IL17RA PPP2R1B GEMIN6 ZNF367 HEBP2 PMS1 SAMD10 RNF149 SLC6A6 SLC27A4 ROCK1 SUSD6 S100A6 RNF14 ST3GAL2 STX3 MPZL3 RRM2B ORC5 RHOA WDR89 ZNF510 RPS27 PTCD3 OSBPL2 ZNF468 CAMKK2 SERINC1 TRUB1 HSPA6 MBP PRDX5 GMIP CD96 RPS19 ZNF267 SPAG9 PYGL TMEM203 GBE1 RPF1 DIS3L MBD4 MORF4L1 NAA38 SLC22A15 TRMT11 RPL13A GNB2 UNG SCFD1 PSMC5 SLC26A2 NEK1 UCHL5 DHX36 UBTF MTMR14 NRBF2 NAT10 PPFIA1 MRPS18B PRKACB DRG2 KRT23 LMTK2 ELL ZNF649 REPS1 GPSM3 USP54 TMF1 RPL29 WASHC4 N4BP2 PSMA5 STAU1 SNRPE KIF22 PHF21A TSPO PPOX CSTF2 RPL7A NCOA1 FOXO3B SNX1 FPR1 SRSF2 ZNF248 PXN RPL31 SCNM1 MTCH2 SLC2A4RG KLF7 NOLC1 CLIC1 PHF6 ZNF250 TMEM134 MAML3 TTC4 SPI1 RBM23 IKBKG CFLAR S100A9 TFRC RB1CC1 NRBP1 DCAF1 SDAD1 ZNF831 WHAMM PDS5A TWF2 ZNF646 ZNF263 CASD1 RNF125 DYRK1A HEMK1 OSTF1 FOSL2 RPS11 GNB4 KCTD2 E2F3 RPL24 SLC5A9 GRB2 IQGAP1 LIMK2 ZNF746 YWHAB COX11 TNFRSF1A PPP3CA RABL3 GART MICAL1 DUS1L SRGN TRAF2 SACS NBR1 DERL2 MYO9A FAM3C NUP98 RBBP5 ZRANB2 PPM1A TLR1 REPS2 PAAF1 QPCT DCUN1D4 UBE2B MCMBP RPS4Y1 SIRPG SLC25A44 SLC38A1 LMBRD1 CTBS WAS SMNDC1 TTC38 IL21R SREK1IP1 VASP YARS1 PHF23 PTEN PTAFR PTGS2 PAQR3 RTN3 TAF12 NCF4 M6PR ZBTB7B MYO1F QTRT1 TSN ZNF337 PPM1D DCP2 PIP4K2B ZNF117 DLG1 GIMAP7 CDKAL1 UBE2M MRPL32 TARBP1 FTO PRDM8 PLPPR2 SNRPC RASSF7 PPP1R3B PMPCB SCCPDH WIPF2 OSGIN2 UBR2 NFAM1 PFKFB4 RASGRP4 CPEB4 FHDC1 DDX3X FCGR2A ETV6 PSMB3 LY9 TALDO1 PLCB2 RETREG3 ZNF260 ZBTB34 PHC2 SCYL2 PELI2 POP4 GTPBP8 RPRD1A NFIL3 KIF27 UNC13D HAL RPUSD1 TOM1 ZNF148 MIER1 RAC1 SLC43A2 PPP1R13B TCERG1 ZNF658 RHOG PCMT1 PUM3 FTSJ3 LUC7L RPP38 NAE1 RPL30 NOP58 FMNL1 SCP2 GMPS TMEM71 UBA1 EPS15L1 NIPBL SMARCD2 OTUD6B USP8 PINX1 MSTO1 SNN RAN FLOT2 SIPA1L1 SP3 MRPL58 LY96 UBE4B TSHZ1 TMEM192 SRF IL6R LAMP2 MOB3A UBIAD1 ITPRID2 NCF2 KAT6B WNT10B KIAA0232 KDM6B NDUFB6 CTDSP2 TAX1BP1 AFG2A ZZZ3 TSR2 TRAP1 TYW3 GPALPP1 RBM47 RBM5 XPO4 ZC3H8 GCFC2 PRXL2A CNN2 RAB35 ZNF557 NFE2 UST RAD21 POP5 LIPT1 ZNF586 ILF2 THNSL1 LIPN IP6K1 DTWD2 CUL4A FAF1 MEGF9 WWP2 ZNF146 RASSF2 DYRK2 RIT1 STAMBPL1 CCNDBP1 RPS2 COX10 EVL WDFY3 POMGNT1 TRPM7 IKZF3 PRPS1 THBD MAPK14 FKTN CKAP5 RPL36A TSEN34 TMEM214 IARS1 PRKAR1A HPS4 STRN4 GNAI2 RPL3 SETD1B LRCH1 SLC19A1 SVIP STAT5B GPATCH2 TMEM109 KCNA3 OS9 LTBP2 MKRN1 JMJD8 ZNF420 FLOT1 USP28 TTC3 USHBP1 FGD3 PMPCA UTP15 CRY1 H2BC12 PIP4P2 HNRNPK THAP7 EHBP1 UBA3 ZNF512 RPL35 WDR4 SIRPB1 TBC1D20 TAF9 CREB5 GLIPR1 EIF2S1 SRSF8 THUMPD2 TXNL4B LIN7A MAP3K2 FAN1 RARA HAUS4 CRTC2 CMTM6 STAT4 RAB7A ZSCAN12 RRM1 DNM2 TMEM120A TAB2 WAC INPP5A MMP25 CNOT9 STX12 PTTG1IP RP2 KDM2B CDK19 LRTOMT RAB33A MMADHC MRPS28

Column: 41598_2017_15221_MOESM6_ESM.xlsx-GlattOut-Unnamed_111
Caption: The constructed network contained 21**5**  Supplementary Table 5
Genes (605): GMIP MAGEH1 PLOD1 DCUN1D5 LYN PTAFR MYO9A PIK3CD TFAP4 TPP2 ZAP70 ZNF529 XRCC4 HMGCR PRR14 DOK3 ZNF675 REXO2 SHOC2 METTL5 SLC12A2 HSD17B11 PTMA TNNI2 USP3 SCMH1 PLIN3 SIPA1 SYNJ1 GNPNAT1 IL17RA KPNB1 NSMAF RPL15 SLC30A4 MRPL9 GIMAP6 ULK1 KDM7A STRADA NSMCE3 STX3 TMEM138 YDJC TLR8 TALDO1 CYP2U1 SERPINB1 TMEM120A NDEL1 POLR2E ZNF701 UBAP1 OSBPL2 ZNF136 SLC12A6 HEMK1 EGLN2 GSTCD ZNF302 PPIE RGS2 RAD51B NIFK RSL1D1 CDC23 RGS18 ZNF644 TUFM WWP2 RWDD2A MAP3K5 CYRIA FUNDC2 PAK1IP1 IMPDH1 NME2 FANCF USP22 FASTKD2 RFC5 TKT SLC19A1 ZNF507 R3HDM4 SMAD1 UST PPP1R13B PPIP5K1 WBP2 H2AC18 SIDT1 SELENOW OSGIN2 CRK SLC9A1 DDX27 RC3H1 RASSF3 PPIF ZNHIT3 KCMF1 GTPBP4 LY96 RARG SCRIB VASP KIF27 SDCBP ETS1 OSBPL11 RPL31 TOMM40 CNPY3 DEXI POC5 PFKFB4 CSNK1D ZNF17 SLC41A1 RNF111 KTN1 STAT6 PRKCD TLR1 PHF20L1 LPGAT1 UBAP2 UEVLD TAF12 NEDD9 PAIP2B PLXNC1 SBNO1 HEBP2 RNF170 DCP1B STX6 SIL1 PHC1 WIPI1 NAA15 PPIH SAMD8 PANX2 ZBTB39 PPP1R12A GPX7 MRPS14 HACD3 CCPG1 MAPK9 SUSD6 SLC5A9 VGLL4 SEC22A MAP3K20 KIAA1191 ZC3H8 IL1R1 SPNS1 TERF1 MSH2 NOL6 TARBP1 TIMCC RRP8 ZNF318 NHS FOXO3 RPL34 UBXN2B RNF130 CHMP3 LRRC40 CSF3R MIDN NADK2 TP53I13 THNSL1 ZDHHC18 TTC31 RAB43 RAB11FIP1 MAP3K3 ZNF354A NCOA1 PYGL USP14 EVI2A UBA1 S1PR1 KIAA0319L TMEM134 FTO NRBF2 VAV1 MTMR10 KLHL21 ZNF572 YPEL3 PLEKHM1 U2SURP TNFSF14 ZNF384 UTP3 PXN ZNF512 STAT3 QKI RASA3 PPP3R1 P4HTM RALBP1 YKT6 NIN DRG1 RAB7A URI1 RAF1 MRPS2 DOCK5 ZFAND3 KIAA0232 TNK1 ZNF664 GOPC PELI2 ZNF586 MPP1 IMMP1L TFE3 RAB29 POLR1C SUPT7L ZFYVE16 SPTLC2 ZMYND11 MDH1 HINT3 MYO5A MRPL1 UBAC1 WDPCP SH3GL1 TMEM41A MNDA FOSL2 PCMTD1 SLC46A2 ITPA H2AC6 RPL26 USP32 RPS27 RNF141 SUGT1 USP28 UBXN1 MRPL3 RALA ITPR3 HCFC2 MANSC1 FLOT2 RAD17 PPP2CA S100P TTC39C WDR26 MYO1F MKS1 MAP7D3 HEATR5B MTMR3 DZANK1 LCK SRSF11 USP9Y SARS2 RIOK3 SCAF1 MRPS25 CHST15 TSC22D4 YARS1 COP1 YIPF3 ELK4 MYL12B ELP4 FLII RDH13 HLX NR3C2 DUS1L PPP2R2D KDM6B PIP4P2 GCLC TBL1X TLR6 LRCH1 RPS6KA1 RASGRP4 SNRPD1 DDX56 UPF1 STK39 TUBA1A HPS4 TIMM8A NFIL3 SLC25A25 ZMPSTE24 VMP1 IFITM2 RPS20 CDC50A DICER1 RPL37A NUMB ZBTB7B RCOR1 RASSF2 NAA20 SPI1 MMADHC PWP1 TMEM87A TMEM161B TMEM135 DENND3 CNN2 LNX2 POLR1B GRB2 MTF1 DCAF1 THBD DNM2 POLR2D ST3GAL6 ZNF746 UBXN4 EVL STXBP2 SULT1B1 WAS WDFY3 H3-3B RBMS1 XPO4 FAM120A NDUFAF4 PRKCH TECPR2 LARP1 UBTF ITPRID2 NT5C2 PLIN4 DNAJC3 CAND1 S100A9 SETDB2 RTTN MOB3A TRIM59 RB1CC1 RAD18 EXOC6 PXK ITFG2 EHBP1L1 RNF185 ST13 SRPRA ITK SAP30BP CTPS2 GSK3B IL6R MGAT4A ZNF846 USP11 TEX10 SENP2 RAB2B TM9SF2 ZNF680 RHOF ZNF687 RPS3A STX7 GNL1 MRPS9 PPP1R21 SRGAP2 MAP1LC3A MALT1 GDE1 VPS50 SEC23A UNC119 IP6K1 TMLHE ZNF185 NCBP2 POLR3E CTBP2 SOWAHD PSMB2 UBE2W GOLGA2 ZNHIT6 MBOAT7 SLMAP G6PD ELF2 DHTKD1 SAMD4B RNF149 FRAT1 HCAR2 VCPKMT KLF12 ZNF146 ZNF22 RSKR ZNF566 RGS19 UXS1 TMEM229B GOSR2 MRPS30 NUP35 TMEM167B ZNF540 FAHD2A RABIF SLC25A32 ILF2 MED24 RPS4X DDX24 GDI1 KLF3 TMBIM6 TDRD3 PSMC2 ZNF184 CEP63 SCAF11 SMCHD1 SNRNP35 EP300 ZNF816 GPR18 SLC6A6 ZC3H11A IER3IP1 GGA3 WIPF2 REM2 PPM1A NAE1 INTS2 ZNF230 STN1 MGAM HHEX MCCC1 MNAT1 FTSJ3 MSL1 PRPF31 RPL17 CPAP NCF2 PLAC8 PPP2R3C SNRPA1 NOLC1 USP9X UTP14A TMF1 POLA1 ICAM2 RARA FHIP2A THOC2 STK25 MAP2K4 OSTF1 PLPP6 TMEM164 PHLPP2 SCP2 KLHL2 LARP4 WDTC1 MARF1 TMEM18 NSUN2 MBD6 SP1 TAOK2 LRRN1 HECA ZMAT2 SBNO2 RPS2 LYRM7 TBC1D31 SDF4 PARP11 UBE2M ENTPD5 ZNF14 KBTBD7 CXCR2 CNBP TMEM127 LAMP2 FLI1 TRIM38 PRKAR1A GNB2 PPM1B THOC5 RPS14 IQCB1 FOXO4 ERGIC1 TMEM234 TP53I11 ST6GALNAC2 NUP214 CSF2RA ZBTB25 COTL1 NOTCH1 LRP10 KCNA3 MRPS21 TIMM21 ZZZ3 TMPO COX11 RMND1 GMPS SIGLEC10 ZFAND5 TM9SF1 TRIM24 RBM47 PRIM1 SLC35F5 YPEL5 GAB2 DPF2 ITSN2 KIF22 PAM NOL11 CEACAM4 NEK7 SOD2 TCAF1 PDIK1L ZDHHC7 ZNF253 CROT CXCL1 DEF8 ZUP1 RAB5B PPP4C ZFP64 TYW1 RPS7 ELAC1 KLHDC4 ZNF696 GTF3C3 ZBTB6 IGF2R FUBP1 SPAG9 CYB5B PJA2 GLIPR2 NUCKS1 HIRIP3 UBN1 KIF3A USP46 RPS6 RPLP0 ZWILCH E2F3 SYNCRIP FMNL1 TIPE1

Column: 41598_2017_15221_MOESM6_ESM.xlsx-GlattOut-Unnamed_113
Caption: The constructed network contained 21**5**  Supplementary Table 5
Genes (590): ETV6 TTC31 IRAG1 YWHAQ LAMTOR3 USP4 SNX3 ZDHHC18 SETDB1 PTPRE WWP2 ZNF117 HCK TPD52L2 IPO5 NSUN2 PXN HK3 CYP4F3 FMNL1 NXT2 DLG1 CORO1C OTX1 NMT2 STAT6 ZC3H15 ZNF540 MAP1LC3B MRPS23 PHF14 OGA GSS WDTC1 ESYT1 RCOR1 TRAM1 ZNF14 USP19 NOC3L PPP2R5A STARD9 ZNF83 GPAM XRCC6 RRM2B ZNF347 USO1 PPIA GOLGA2 WHR1 ZNF516 NUMB UTP14A SH2D1A DAZAP2 DDX3X TIGIT MAP1LC3B2 OSBPL2 RPL22L1 ZNF121 ZNF136 INPP5D RANBP1 DGKE SPI1 EBLN2 ZNF514 IFRD2 HEMK1 LLGL1 FASTKD4 TMEM164 HAUS3 DOK3 PRKACA WBP2 ZUP1 RPL30 VCPIP1 LSP1 FRAT1 SMYD5 CROT RPS7 SORL1 MOB1A LEO1 RETREG2 NCF2 TNIP2 NRDC UBA2 ZNF394 GNAI2 PDIK1L GABARAPL2 FHIP2A TET2 NDC1 HSF2 TSPAN18 GLYR1 SDHB POMGNT1 TNFSF10 MTRR MBLAC2 MED12 CWC25 IP6K1 RAF1 MAPK1 SKIC2 SEL1L OXNAD1 GPBP1L1 SLC7A7 PHF10 RPL36A RHOG MTCP1 CDKAL1 GOT1 KRI1 KCNE3 LRFN1 ZNF200 EVL HPS5 GRAMD2B FOXO3 POLR2J ZDHHC21 RAB5C TOR1AIP1 UTP20 VASP POP1 PSMG3 SMC5 SH2D3A COQ10B FAM91A1 PPP1R11 UPF3B PECAM1 EXOSC10 MAP3K2 TGS1 GLT1D1 CTBP2 PRKCD STK35 CHUK RXYLT1 TMEM203 NCF4 IQSEC1 PLB1 SCAF1 ZBTB35 PPHLN1 ZNF106 MAPK3 MRPS9 PPP1R16B TBC1D3F TEFM SLC67A1 POLR2D KMT2E POGLUT1 FBXO21 DDHD2 FBRS PPP1R15A SDC2 ITPK1 XPO6 RASSF3 MCM8 MAP1LC3A NEMP2 TOMM7 MXD4 GTPBP4 SLC6A6 YOD1 SART3 SLC5A6 RPS4X EIF2B1 VBP1 TCERG1 SP3 IL1R1 R3HDM1 MXD1 KDM6B IGF1R CMTR2 GMIP ZNF280B CYRIB ZNF778 PSMG2 CRY1 RALA REXO2 TMUB2 YIPF3 STRADB NOL6 UFL1 GRB2 RILPL2 TLCD5 ZBTB4 ZNF512B KLHL21 POLR3D MAP2K4 USP9Y SIRPD ZNF3 RARA EHD1 TLE4 RRP1B IRS2 PRDM8 RPTOR ZNF420 MSH6 KLF12 PHF6 TIMM21 VPS4B SVIP NEIL1 FNIP1 CXCR1 CSNK1A1 DHX34 SNX10 GLIPR2 RSBN1 SCYL2 GTF2H3 DENND1B ENOX2 GGA3 PSEN1 KIF13A PTBP3 MBOAT7 GORASP2 UBAP1 ZNF697 TMEM18 CUL3 MRPL16 EXOG MTMR3 IFNGR2 EMG1 TXN SEMA4A GPD1L RAB10 DTX2 TLR2 PPAT DCAF1 SESN2 RPS4Y1 HCAR3 TMEM62 COXFA4 NOL10 NUDCD2 RNF19B FLOT1 SRPK2 WDFY3 SKIC3 SLU7 STX11 TATDN1 NRIP2 MESD NUP98 CSF2RB RABL2B NHLRC3 ELL RELL1 GAB2 RPS8 CHD1L SPICE1 RIN3 LIG3 RPL35 SAT1 TALDO1 ZBTB25 ZNF569 PAFAH1B3 DYRK1A POT1 PAK2 NPEPPS JAKMIP2 TMCC3 TRNT1 RAB3D SEPSECS SERINC1 RNF149 ZNF510 IFFO2 DTWD1 SSBP4 UBE4A SLC16A13 TANK PRRC1 DDX59 RAC1 ZBTB1 MPPE1 ZBED4 RPL38 MOB3A TMIGD2 EVI2A THOC1 SEC14L4 RXRA RPS15 NDRG1 HINT3 H2BC18 SLC25A38 POLR2C RPS21 CARMIL2 ZNF570 TBC1D2 ECE1 TMEM127 PROK2 LMBRD1 SYNJ1 RAD23B TLE3 ZFYVE16 NFATC2IP CYB5B UBE2O ZFP64 PFKFB4 SPAG1 DENND11 DCTD DENND5A URM1 CCDC91 SLC43A3 JDP2 PRPS1 ITSN2 HNRNPA3 SSH2 STXBP2 ZNF75D SOS2 GNS MLLT3 NFAM1 THYN1 KRR1 RASSF2 USP14 IMPDH1 PSMD14 COIL MBP TAF7 ZNF765 INTS2 TRIM52 RPS20 UNK RAD50 DVL3 SCRN1 RRP1 LSM5 ZNF227 GEMIN2 SMC2 PPM1B TOMM70 FAM53C CSNK1D P4HTM RPS18 PPP4R2 MATR3 NINJ1 ILF2 SDCBP MSL1 UIMC1 RASGRP1 PIK3C2B NUP214 RALGDS ETAA1 OGFOD1 KLHL2 LBR RASGRP4 SCMH1 TAF12 KDM1B RARG USHBP1 UBE2B DET1 ZNF24 WDR89 TMCC1 SOD2 EIF4E3 TRMT1 ZNF614 CREBBP ST6GALNAC3 OAZ2 PAN3 MRPL42 TDP2 RNF130 ZNF253 PJA2 LRRK2 XPO4 TLR4 ZNF267 ZNF816 DCAF13 TXNL4B SIPA1 POLE3 LRP8 ERGIC1 NCOA4 ZNF275 GCFC2 RGS19 TBKBP1 CEP290 MEGF9 UBXN2B HNRNPK PDCD5 UNC93B1 ZXDB PRKCQ ZNF148 PLXNC1 SLC49A4 ZFP36 RNF44 CHIC2 TFE3 SLC38A1 TMEM59 MAF RPS10 LAMP2 ZNF585B PIK3CG IL1RN TECR ZNF91 JPT1 PPP3CA YTHDF3 RSBN1L PPP1R12A ZNF746 SIRPA ZNF550 DMAP1 PLPPR2 GPATCH2 TIMP2 FAM20B RNF26 AREL1 TNFRSF10C ZBTB34 TNFRSF1A UBIAD1 TMEM33 KATNIP KDM3B PRCP TCEAL1 KTN1 SPAG9 RIT1 NIPBL MTAP IL10RB MPHOSPH10 UBL7 GCA MAP4K4 PAIP2 WDFY4 TRIM33 ZNF589 RSAD1 RNF145 STK39 RBM47 UMPS COP1 ZGPAT STX3 FTL TNIK TWF2 FRAT2 RAB7A SKAP1 SLC25A36 NOP58 ZNF320 ZNF782 RPL32 RBL1 USP9X TM2D2 RIMS3 SETX GGCT PBX2 TOP1 SEMA4D HSPA9 HMGCR MCCC2 MAPKAPK5 MAST3 IPO9 LRP10 MIDN ZNF232 RAD21 RAB29 SLC25A19 SNRPF ZNF92 NMI EIF1AY RPL21 SELENOO CD46 SRSF6 VAMP3 THOC5 MAP3K4 YES1 CANT1 MGAM TSR2 HDHD2 PPP1R15B RNF10 ICE2 NCOA2 OSGIN2

Column: 41598_2017_15221_MOESM6_ESM.xlsx-GlattOut-Unnamed_115
Caption: The constructed network contained 21**5**  Supplementary Table 5
Genes (577): UROD GAB2 ZNF600 ELP3 U2SURP SLC19A1 USP5 DGCR2 MAT2A HMGCR TLR1 SLCO3A1 PAN3 LGALSL UBE2B ZNF236 ZNF785 CROT SNX11 SOD1 IL6R MRFAP1 SPAG9 RNF24 NFE2 SLMAP RGS2 MTERF3 SETX JMJD1C TBC1D10B PRKAR1A STXBP2 ZDHHC21 SET SP1 CXCR2 POR DAZAP2 ERP44 PLCG1 IRF2BPL LRWD1 TDRD3 PPT2 RCOR1 TMEM204 TSG101 PLXDC2 MECR ZNF230 UBE2W SIGIRR ZNF607 FAM8A1 CERS2 MORC3 EID1 ZNF414 LLPH STK40 MIER3 MAP4K4 SLC39A10 DFFB CMTR2 SIDT1 PILRA PNRC1 ZNF594 ZNF697 RNF170 RAB11FIP1 FBXO4 UTP14A MAP2K3 KREMEN1 EFHD2 COX10 YPEL3 ZNF350 SLC12A4 NEDD9 LSG1 MAPKAPK5 NHLRC2 LRFN1 HLCS MAK16 RASGRP1 MAPK1 GLYR1 FLOT2 RPL26 RBM47 FRAT1 CMTM1 PIBF1 MOAP1 R3HDM4 ETS2 PPM1F RNF130 RRM2B RNF11 SLC11A2 ZNF91 GSPT1 POLR3E PRPSAP2 TOMM70 DLG1 RGS19 TMBIM6 RAB5A RAB7A PRPS1 STX3 USP16 SLC26A2 PDCD10 ZRANB2 SLC41A3 SURF2 TAF4B CYRIB RPL36A TBC1D20 ZW10 DNAJB12 NUMB TNNI2 RPS6 TAF7 NUP205 UTP4 TPD52L2 UFM1 ZC4H2 PITPNM2 SDHA MACO1 YIPF3 TMEM167B PRKCH ZNF605 SMG7 IPO9 RPS8 TIMCC USP32 HACL2 CASC3 TAB2 FAR1 ZNF746 GLOD4 FAM53C SLC25A1 RTN3 GDE1 ZNF234 ZFP14 SFXN5 SCAF11 RPUSD4 KLHL25 SPI1 ZNF510 CTBS SCOC SHOC2 HCLS1 ZNF217 PPP1R3B PPP1R12A ZNF782 MTERF4 ZNF263 RXYLT1 TM6SF1 ZNF512B MME SRA1 PSMB2 NTHL1 FUT7 TNFRSF1A SEC14L1 PDCD11 EXTL3 MINPP1 MTMR10 NMT2 LST1 PPM1G PAQR3 PPP1R15A KRI1 MAML1 RHOH VMP1 HIRIP3 MAP3K12 NRBF2 JMJD4 VTI1A FAM120A LASP1 XPOT WAS TRAK2 MMP25 ORC5 ST6GALNAC3 ZNF146 DPF2 ZNF740 IL1R1 FPR1 RASSF2 KIF20B RPL39 GNAI2 SH2B2 HNRNPH1 SP3 RPSA MXD1 ETS1 TECPR2 MAML3 TGFBI LRP10 PPP6C HMGN3 RAB3D TLE3 UBXN2B MCCC2 TTLL1 SNRPD1 ELP1 POLR3GL SIRPA USP9Y USP12 PRKACB TIMM21 EIF1B EMG1 NDUFAF4 CWC25 SLC25A38 STAT3 ZNF790 ELMO1 TFE3 PFKM RP2 TOE1 WBP2 TRIP12 REPS2 XPO6 RALBP1 YPEL5 MAP1LC3B2 GTPBP4 MRM3 GNB2 CDC123 ZNF420 RIN3 PUM3 WLS LY9 LYST EXOSC10 LAPTM4A TMEM87A MAPKAP1 DEDD2 TBK1 UBXN6 SPRYD4 OGFOD1 SLC2A1 PSMG3 PHF2 TGOLN2 NLRP12 NR3C2 PPWD1 SRP72 KDM7A TXNRD1 MRPL37 SYNJ1 STK25 SBNO2 PDPK1 SDCBP SREK1 RAD50 HPS4 GPS2 MBIP PPP4R2 PGAP3 EXOG POP5 TMEM127 USP24 ELAC1 QSOX1 TOR2A PAIP2B LBR COTL1 MESD MARK2 SEC24D SLC16A7 NDUFA8 TTC39B PDK3 KIF1B IP6K1 DNAJC2 P2RY13 RAD1 DHRS7B LRTOMT PTAFR GTF2H3 PTPRC NDUFV1 UBA1 CUX1 LAMTOR3 RAB10 TMEM33 TMEM156 RPL15 SLC6A6 ZNF70 KLRG1 TADA1 KIF1C DENND5A RNF149 GPALPP1 THYN1 LAT2 ILF2 FURIN LIPT1 NIF3L1 HSDL2 LBH MRPL3 RPS21 QTMAN CSTF3 RAN RNF111 FKBP8 DCAF17 PXK TM9SF1 PPAT HEATR1 WARS2 NAT1 CHMP1B GOLGA7B RPL31 DTX2 TIMP2 GPR160 UST ITPRIP ZGPAT RPS27 DYNLT3 MINDY1 WIPF2 DNAJC3 PIGN RPF1 NUP98 KCTD20 TSEN34 GIMAP6 TSPAN5 UMPS ZC3H12B ZNF654 CXCR1 ZNF34 TOR1A ZNF24 MCOLN1 S1PR1 RRP8 PTEN TMX4 PHB2 RBBP7 RASSF3 MTX2 F5 NFE2L2 PSME3 RASGEF1B USP20 PREPL MEAF6 MRPL46 UXS1 PINK1 ZNF343 RNF146 HSPA6 MEGF9 TLR4 NDC1 SQOR PCID2 RAF1 KIF13A TMCC3 RBL1 STRN4 DENND4C SDF2 CEP290 NEK1 TMEM62 TUFT1 RPP30 TASOR ENOPH1 HNRNPK UBE2R2 LLGL2 ZBTB34 IER3IP1 ZNF354A MAP7D3 GOLGA2 RTN4 EPRS1 MYD88 SMG9 TFEB SLC9A1 SMARCD3 TMUB2 BLTP3B SPOCK2 SIT1 GPCPD1 TSNAX FOXO4 MEF2D SAMD10 PCNX1 TMEM161B RTF1 ZNF761 PPP3CC WWP2 RNF169 KIF22 ZFYVE16 DNAJA3 PRKACA UTP15 IMMT SEPHS2 MPP1 SIN3B MANSC1 TMEM59 TDP1 PKN2 POGLUT3 RPS20 EDEM3 SNX14 LONP2 GCA RBM19 NRBP2 SPEN MIDN SORL1 PTBP3 RGL2 GPR27 CCNK TES KIDINS220 SLC12A6 TRIM59 CYP2U1 MRPL19 VPS45 DROSHA ZAP70 GPATCH2 VASP TMCO6 UNC119 VAMP3 NGDN TNFRSF25 PELI2 SRSF10 NT5C2 MSL1 DCUN1D4 H2BC18 TFDP2 WDR26 GRB2 PECAM1 ZNF507 SKA2 SDHD MYO1F SNRPD2 ZNF318 ZNF644 OSBPL2 STAU1 HNRNPA3 TRIM68 UBAP1 NCF2 TNFRSF9 RPS11 RASGRP4 SPAST DHTKD1 TRUB1 PIP4P2 NOTCH1 SUPT4H1 KIFAP3 NLRP6 PPP1R21 YPEL1 JDP2 ZNF267 CIZ1 NFS1 PAQR6 SESN2 ZNF451 MBTPS1 RERE CSF2RA SYNCRIP MRPL17 MFSD6 RBMX HSPA14 TMEM64 UBN1 TMEM237 IQSEC1 GABARAPL2 TAF5L MCM3
